Paper: PMC9539689
Source: Rummagene, which extracts columns of genes from supplementary tables. Genes are given as human symbols even where the study used another organism, and not in the table's order.

Column: Table_2.XLSX-S1-Table_S1_Sequencing_data_statistics
Caption: the sequencing data was over 58%, also indicating the stability of the sequencing data (**Supplementary Table S1**)  Click here for additional data file
Genes (6): C5 C2 RPS5 PSMD1 C3 C4A
